Gene lists read by software from the paper's tables and supplementary files (Rummagene). Names were converted to human gene symbols, whatever the organism studied; row order is not kept.

Genes (2401): A1CF A2ML1 A4GALT AASS ABAT ABCA4 ABCA7 ABCB4 ABCC12 ABCC4 ABCC5 ABCF3 ABHD12 ABHD13 ABHD17C ABLIM1 ABR ABRACL ABTB2 ACACB ACAD10 ACCSL ACER3 ACKR3 ACOXL ACP3 ACSL3 ACSL4 ACSS2 ACTL7B ACTL8 ACTN2 ACTR2 ACTR3B ACVR1B ACVR2A ADAM17 ADAM19 ADAM23 ADAM28 ADAM7 ADAM9 ADAMTS1 ADAMTS14 ADAMTS15 ADAMTS3 ADAMTS8 ADAMTS9 ADAMTSL1 ADAMTSL4 ADAR ADCK1 ADCY5 ADD3 ADGRA3 ADGRB2 ADGRL2 ADGRL4 ADH5 ADK ADO ADRA1D ADRB1 ADTRP AFF1 AFF2 AFF3 AGAP1 AGGF1 AGL AGO2 AGPAT4 AGR3 AGRP AHCYL1 AHR AK2 AKAP13 AKAP5 AKAP6 AKAP8L AKAP9 AKIRIN1 AKR1B1 AKR1B15 AKR1E2 ALDH1B1 ALDH8A1 ALOX5AP ALPL ALX4 AMER1 AMER3 AMIGO1 AMN AMZ1 ANAPC4 ANGPTL2 ANGPTL3 ANK1 ANK2 ANK3 ANKDD1B ANKH ANKMY2 ANKRD1 ANKRD18B ANKRD2 ANKRD29 ANKRD30A ANKRD33B ANKRD55 ANKRD6 ANKRD7 ANKS1A ANKS1B ANO5 ANXA1 ANXA3 AOAH AOPEP AP1S2 APBA1 APC APELA APEX1 APOBEC4 APP AQP10 AR ARAP2 ARAP3 ARF1 ARG2 ARHGAP12 ARHGAP18 ARHGAP19 ARHGAP24 ARHGAP29 ARHGAP6 ARHGDIB ARHGEF10L ARHGEF16 ARHGEF3 ARHGEF7 ARID1A ARID1B ARIH1 ARK2C ARL13A ARL14EP ARL4A ARL5A ARL6IP1 ARMCX5-GPRASP2 ARMH4 ARRDC3 ARSL AS3MT ASAP1 ASAP2 ASB1 ASB12 ASB5 ASB7 ASH2L ASIP ASPG ASPHD2 ASS1 ASTN1 ASXL3 ATF1 ATF7IP2 ATG4A ATG7 ATOH7 ATP13A3 ATP13A5 ATP1A1 ATP1B1 ATP2A2 ATP2B4 ATP2C1 ATP5F1A ATP5F1B ATP5F1C ATP5F1D ATP5MC1 ATP5MC3 ATP5MK ATP5PO ATP6V0E2 ATP6V1H ATP7B ATP8B1 ATXN7L1 AUH AURKA AUTS2 AVL9 B3GNT2 B4GALNT3 B4GALT3 B4GALT5 B4GALT6 BACE1 BACH2 BAG3 BAMBI BARD1 BAZ2A BAZ2B BBOX1 BBS1 BCAR3 BCAS2 BCHE BCL2 BCL2L13 BCL2L14 BCOR BEND3 BEND5 BEST3 BHLHE40 BICD1 BIK BLNK BMAL2 BMF BMP8A BMPR1A BMPR1B BNIP5 BNIPL BRD3 BRINP1 BRINP3 BRWD3 BSCL2 BTBD16 BTRC C10orf105 C10orf67 C10orf71 C11orf87 C18orf21 C1D C1QL1 C1S C1orf115 C1orf116 C1orf162 C1orf198 C1orf21 C1orf87 C3orf80 C5orf15 C5orf46 C5orf58 C6orf118 C7 C7orf33 C8B C8orf88 C9orf57 C9orf72 CA10 CA14 CACNA2D1 CACNA2D2 CACNA2D3 CACNB2 CACNG5 CADM2 CADPS CADPS2 CALD1 CALHM4 CALML4 CALML6 CAMK1G CAMK2B CAMK2D CAMK2G CAMKMT CAMTA1 CAPN2 CAPN9 CAPS2 CAPZA3 CAPZB CARF CARM1 CARTPT CASZ1 CATSPERT CBLL2 CBX5 CC2D2A CCBE1 CCDC12 CCDC127 CCDC160 CCDC174 CCDC190 CCDC34 CCDC59 CCDC60 CCDC69 CCDC80 CCDC81 CCDC83 CCN4 CCNC CCNG1 CCNJL CCNL1 CCNY CCR9 CCSER1 CD160 CD47 CD59 CD8A CD8B2 CDC14C CDC50B CDCA7 CDCA7L CDH1 CDH11 CDH13 CDH17 CDH18 CDH2 CDH22 CDH4 CDH5 CDIN1 CDK14 CDK5R1 CDK6 CDKL2 CDKL4 CDKN2AIP CDKN2B CDYL CELF1 CENPF CERK CFAP126 CFAP20 CFAP20DC CFAP299 CFLAR CGA CGNL1 CHAC2 CHCHD6 CHD9 CHI3L2 CHID1 CHKA CHMP4B CHN2 CHP1 CHPT1 CHRM2 CHRM4 CHRNA6 CHRNB3 CHST7 CHSY1 CILK1 CILP CIMAP3 CIPC CITED4 CKAP4 CLASP1 CLCN5 CLDN12 CLDN17 CLDN18 CLDN2 CLEC14A CLEC16A CLEC3B CLEC7A CLIC5 CLINT1 CLK3 CLPX CLSTN2 CMC2 CMKLR1 CMTM7 CMTR1 CMYA5 CNBP CNDP2 CNKSR3 CNNM3 CNOT9 CNR1 CNTN3 CNTN4 CNTN5 CNTN6 CNTNAP4 CNTNAP5 COL11A1 COL13A1 COL15A1 COL21A1 COL23A1 COL25A1 COL2A1 COL4A1 COL4A6 COL8A1 COLQ COMMD1 COPS3 COQ8A CORO6 COX10 COX20 COX5A COX7B2 COX7C CPEB2 CPLX1 CPLX2 CPN2 CPO CRADD CRB2 CRBN CRCP CREB5 CREBL2 CREG2 CREM CRIP3 CRIPTO CRISPLD2 CRTAP CRYGN CSF1 CSNK1A1 CSNK2A2IP CSNK2A3 CSRP3 CSTPP1 CTBP2 CTDSP1 CTH CTNNA1 CTNNA2 CTNNA3 CTNNB1 CTNNBL1 CTNND1 CTNND2 CTR9 CTSO CTSS CTTNBP2 CUL1 CUL2 CUL4A CUX1 CWC27 CXorf38 CYB5B CYB5D2 CYB5R1 CYFIP2 CYP26B1 CYP2J2 CYP39A1 CYSTM1 CYTH1 DAAM1 DAB1 DAB2IP DACH1 DAGLA DAP DAPK1 DBX1 DCAF4L2 DCAF8L2 DCBLD2 DCC DCK DCLK2 DCN DCST2 DCX DDB2 DDI1 DDI2 DDO DDX10 DDX11 DDX18 DDX53 DDX60 DEK DENND1A DENND2A DENND3 DEPTOR DESI2 DGKG DGKI DHCR24 DHRS12 DHRS3 DHRS7B DHRS9 DHTKD1 DHX15 DICER1 DIP2B DIPK1A DIPK2A DIS3L2 DISC1 DIXDC1 DKK3 DLAT DLG2 DLG3 DLGAP1 DMAC2L DMD DMRTA2 DNAH12 DNAH14 DNAH9 DNAJB9 DNM1L DNMBP DNMT3A DNPEP DOCK1 DOCK2 DOCK7 DOCK9 DOK4 DOP1B DPF3 DPP10 DPP4 DPT DPY19L2 DPY19L4 DPYSL2 DPYSL3 DPYSL4 DSCAML1 DSP DTNA DUOX2 DUS3L DUSP1 DUSP10 DUSP12 DUSP5 DUSP6 DYNC1H1 DYNC1I1 DYNC1LI1 DYNLT3 DYRK1A DYSF EBF2 EBLN1 EBLN2 EBP EBPL ECHDC3 ECRG4 EDA EDNRA EEA1 EFNA5 EFR3B EGFR EHBP1 EHD4 EIF3A EIF3E EIF3H EIF3J EIF4EBP1 ELAPOR2 ELF2 ELF3 ELFN1 ELL3 ELMOD2 EMILIN2 EML4 EMP1 EMP2 EN2 ENG ENOX1 ENPP1 ENSA ENTPD6 EOGT EPAS1 EPC2 EPDR1 EPHA3 EPHA4 EPHA7 EPHB3 EPM2A EPM2AIP1 EPN3 EPS15L1 ERG ERLIN2 ERRFI1 ESCO1 ESRRG ETAA1 ETDA ETDC ETFBKMT ETNPPL ETV1 ETV6 EXOC6B F3 F7 FABP6 FAM107B FAM110A FAM110D FAM120AOS FAM133B FAM13C FAM161A FAM168A FAM171B FAM180A FAM184A FAM184B FAM20B FAM234A FAM3D FAM47B FAM50B FAM8A1 FANCB FAR1 FASTKD4 FAT1 FAT2 FBLN1 FBLN2 FBN2 FBP1 FBXL17 FBXL19 FBXO15 FBXO38 FBXO40 FBXO9 FCHSD2 FEM1C FERMT1 FERMT2 FGD4 FGD6 FGF12 FGF13 FGF18 FGF23 FGF9 FGFR2 FHAD1 FHIT FHL1 FHL2 FHOD3 FIGN FILIP1L FITM2 FLNB FLRT2 FLRT3 FLT1 FMN2 FMO3 FMOD FNBP1L FNDC3B FNDC9 FNIP2 FOSL2 FOXI1 FOXK2 FOXP1 FPGS FRAS1 FREM1 FRK FRMD1 FRMD3 FRMD4B FRY FSCB FSHB FSTL5 FTMT FTO FUBP3 FUNDC2 FUT9 FXN FXYD6 FZD1 FZD2 FZD4 GAB2 GAB3 GABPB2 GABRB3 GADD45A GADL1 GAL GALNT14 GALNT16 GALNT17 GALNT18 GALNT2 GAP43 GAPVD1 GARNL3 GAS1 GAS2 GAS6 GAS7 GASK1B GATA5 GATA6 GATB GBE1 GBX2 GCNT4 GCOM1 GDF10 GDF15 GDF6 GDI2 GEMIN6 GFRAL GGA2 GHR GIN1 GIPC2 GJA5 GJD4 GK5 GLCCI1 GLCE GLI3 GLIS1 GLIS2 GLRB GLRX GLTP GLUD1 GLYR1 GMCL1 GMFB GMPPA GMPR GNA12 GNAL GNAQ GNAT3 GNB4 GNPDA2 GNS GOLGB1 GOT1 GOT2 GPAT3 GPBP1 GPC1 GPD1L GPD2 GPR107 GPR137 GPR143 GPR31 GPR42 GPR63 GPR82 GPR88 GPX7 GRAMD1B GRB10 GRB14 GRB7 GREB1L GRHL2 GRHPR GRIA3 GRID1 GRID2 GRIK2 GRIN2A GRIN2B GRIP1 GRK4 GRM3 GRPEL2 GRXCR1 GSAP GSDME GSE1 GSK3B GSS GSTP1 GTF3C4 GUCA1C GUCY1A2 GXYLT1 GYPC GYS2 H3-5 H4C8 HABP4 HACE1 HACL2 HADHB HAND1 HAPLN1 HAPLN2 HAPSTR1 HAS2 HAS3 HAUS3 HCN1 HCN4 HCRTR2 HDAC11 HDAC9 HDDC2 HDGFL1 HES4 HEYL HIBCH HIGD1A HINT1 HIP1 HIPK1 HIPK2 HIPK3 HIRA HIVEP1 HIVEP2 HK1 HK2 HMBOX1 HMCN1 HMGB1 HMGB2 HMGB3 HMGCLL1 HNF4G HNMT HNRNPA1L2 HOMER1 HOXA1 HPCAL1 HPR HPS1 HPS4 HPSE HRH2 HS2ST1 HS3ST3A1 HS3ST5 HSD11B1 HSD17B4 HSD3B1 HSF2BP HSPA13 HSPA9 HSPB3 HSPB8 HSPBAP1 HSPG2 HTR1A HTR4 HTRA1 HTRA4 HYCC1 ICA1 ICE1 ICOS IDE IDH3A IDNK IER5 IFI44 IFT122 IFT74 IFT81 IGF1 IGFBP3 IGFL1 IGSF23 IKZF2 IL15 IL19 IL1R1 IL1RAP IL1RAPL1 IL2 IL20RA IL20RB IMPG2 INMT INPP4A INPP4B INPP5F INSM1 INSYN2A INSYN2B INTS10 INTS14 INTS4 IPCEF1 IPO5 IPO7 IPO8 IQCE IQCK IQGAP1 IQGAP2 IRF4 IRX1 ISLR ISYNA1 ITCH ITFG2 ITGA2 ITGA3 ITGA4 ITGA6 ITGAV ITGB5 ITPRID2 ITPRIP IVNS1ABP JADE1 JARID2 JMJD1C JPH1 JPH4 JRKL KALRN KANK1 KAT7 KATNIP KAZN KCMF1 KCNA5 KCNA7 KCNC2 KCNG3 KCNH5 KCNH7 KCNIP4 KCNJ12 KCNJ2 KCNJ3 KCNJ6 KCNJ8 KCNK3 KCNMB3 KCNN2 KCNN3 KCNQ1 KCNQ3 KCNRG KCNS3 KCNV1 KCTD12 KCTD16 KCTD20 KCTD21 KCTD3 KCTD9 KDM4B KDM4C KDR KIAA0040 KIAA0232 KIAA1217 KIAA1614 KIF13A KIF13B KIF16B KIF1B KIF21A KIF26A KIF3B KIF3C KIF4B KIF6 KLF2 KLF4 KLF6 KLF7 KLF9 KLHDC4 KLHL23 KLHL24 KLHL29 KLHL38 KLHL4 KLHL41 KLRG1 KMT5A KNG1 KNOP1 KRR1 KRT10 KRT14 KRT71 KRT74 KRT8 KTN1 L1TD1 LACTB LAMA1 LAMA2 LAMA3 LAMB1 LANCL3 LAPTM4A LAPTM4B LARGE1 LARGE2 LARP1 LARS1 LARS2 LASP1NB LAX1 LBH LBR LCLAT1 LCORL LDAH LDB3 LDHD LDLRAD4 LEF1 LEPR LEPROTL1 LGALS3 LGALSL LGI2 LGMN LGSN LHFPL2 LHFPL6 LHX9 LIAS LIFR LIMS1 LINGO1 LIX1 LMAN1 LMBR1 LMNA LMNB1 LMO1 LMO2 LMO3 LMO4 LMO7 LMOD2 LMOD3 LMTK2 LNPEP LOC102725191 LOXL1 LPAR3 LPCAT3 LPL LPP LRAT LRATD2 LRBA LRCH4 LRFN5 LRIG2 LRMDA LRP1B LRPPRC LRRC32 LRRC4 LRRC41 LRRC4C LRRC52 LRRC55 LRRC70 LRRC8C LRRC8D LRRFIP1 LRRFIP2 LRRIQ3 LRRN1 LRRN2 LRRN3 LRRN4 LRRTM3 LRRTM4 LRSAM1 LRTM1 LRTOMT LTBP1 LTBP4 LUC7L2 LURAP1 LUZP1 LY96 LYAR LYPD6 LYPD6B LYPLA1 LYRM1 LYSMD2 LYZL1 MAB21L3 MACIR MACO1 MAD1L1 MAD2L1 MAMLD1 MAN1A1 MANBA MAOA MAP1B MAP3K4 MAP3K7 MAP4K4 MAPK13 MAPK4 MAPK8IP3 MAPKAPK2 MAPKAPK3 MAPRE3 MARCHF3 MARK1 MARK2 MAST2 MAST4 MAT2B MATN2 MB MBL2 MBLAC1 MBOAT1 MC4R MCAM MCC MCCC2 MCF2L MCFD2 MCPH1 MCUR1 MDFI MDFIC MDGA1 MDH1 MDM4 ME1 ME3 MECOM MED17 MED25 MED7 MED9 MEF2A MEF2C MEF2D MEIS2 MEMO1 MET METAP1D METTL14 METTL4 MFN2 MGARP MGAT5 MGST3 MICAL2 MICAL3 MICU2 MID1 MIDEAS MINAR1 MINDY2 MINDY4 MIS18A MISFA MITF MLANA MLLT10 MMADHC MMD MMP16 MMUT MN1 MOCS1 MORN3 MPDZ MPLKIP MPPED2 MPV17L2 MRAP2 MREG MRGPRX2 MRPL1 MRPL21 MRPL35 MRPL4 MRPL46 MRPL58 MRPS22 MRPS30 MRTFB MS4A6A MSANTD1 MSANTD4 MSI1 MSR1 MSRB2 MSTN MT1HL1 MT1X MTARC1 MTCL1 MTDH MTERF1 MTHFD1L MTHFD2L MTHFR MTIF3 MTMR3 MTPN MTR MTRF1L MTRR MTUS1 MTUS2 MTX2 MUL1 MYBPC3 MYCBPAP MYH10 MYH7 MYH9 MYL2 MYL7 MYLIP MYLK3 MYLK4 MYO15B MYO18A MYO18B MYO1B MYO3B MYOC MYOCD MYOM1 MYORG MYOZ2 MYRIP NAA11 NAALADL2 NAB1 NAF1 NALF2 NAP1L1 NARS2 NAV1 NAV2 NAXD NBAS NBEA NCAPG2 NCEH1 NCK2 NCKAP5L NCOA3 NCOA4 NCOA6 NCOR2 NCR2 NCS1 NDFIP1 NDRG3 NDUFA10 NDUFA5 NDUFA9 NDUFAF4 NDUFB11 NDUFB3 NDUFB4 NDUFB9 NDUFS2 NDUFS4 NDUFS7 NDUFV1 NEB NEBL NEDD4L NEDD9 NEGR1 NEIL3 NEK7 NELL2 NEMP2 NFATC3 NFE2 NFE2L2 NFIB NFKB2 NFKBIZ NFRKB NFYB NHLRC2 NHSL1 NHSL3 NID1 NIPSNAP3B NIT2 NKAIN3 NKX2-6 NLGN3 NLN NME5 NMNAT2 NMNAT3 NMT1 NMT2 NMUR2 NOD1 NOL11 NOL4L NOP16 NOVA1 NOX3 NOX4 NOX5 NPAS1 NPPB NR0B2 NR3C2 NR5A2 NRAP NRG1 NRG2 NRP1 NRP2 NRSN1 NRTN NRXN1 NRXN3 NSD2 NSG1 NSMCE2 NSRP1 NSUN4 NT5DC3 NT5M NTAQ1 NTM NTMT2 NTN1 NTN4 NTRK3 NUAK1 NUBP1 NUBPL NUCB1 NUDT3 NUF2 NUMB NUP210 NXPH2 OBI1 OCA2 OGDH OIT3 OLFM4 OLFML2A OLFML3 OPA1 OPA3 OPCML OR1D5 OR2C1 OR2S2 OR56B1 OR5K2 OR5M3 OR6N2 OS9 OSBPL1A OSBPL3 OSBPL7 OSBPL8 OSBPL9 OSTF1 OSTM1 OTOGL OTOS OVCH1 P2RX1 P2RY1 P2RY2 P3H2 PACRG PACSIN1 PACSIN2 PAFAH1B2 PAG1 PALLD PALM2AKAP2 PANX1 PAPPA PAPPA2 PAPSS2 PAQR5 PAQR8 PARD3B PARP12 PARVB PATL1 PAX1 PAXIP1 PBX1 PCARE PCBD1 PCCB PCDH1 PCDH15 PCDH17 PCDH19 PCDH7 PCDH9 PCNP PCNX1 PCSK2 PCSK4 PCSK6 PDE11A PDE1A PDE1C PDE3A PDE4D PDE6D PDGFB PDGFC PDGFD PDHA2 PDLIM1 PDLIM3 PDLIM5 PDP1 PDZD2 PDZRN3 PEAK1 PELI2 PELO PEMT PEX7 PFKM PFN2 PGBD4 PGBD5 PGM1 PGM3 PGR PGRMC2 PHACTR1 PHACTR2 PHF6 PHF8 PHIP PHLDB2 PHLPP1 PHTF2 PHYHIPL PIGM PIM1 PIP4K2A PIP5K1B PITPNB PJA1 PKD1L2 PKDCC PKIG PKNOX1 PKP2 PKP4 PLA2G6 PLAAT1 PLAC1 PLAC8L1 PLB1 PLCB4 PLCL1 PLCXD2 PLD1 PLD5 PLD6 PLEKHA2 PLEKHB2 PLEKHG1 PLEKHG5 PLEKHG6 PLIN3 PLN PLOD2 PLPP7 PLS3 PLXDC1 PLXDC2 PLXNA1 PLXNA2 PLXNA4 PMAIP1 PMEPA1 PMM1 PMP22 PNKD PNPLA4 PNRC1 POLD3 POLR1D POLR3B POP5 POPDC2 PPARGC1A PPARGC1B PPCDC PPEF2 PPFIBP1 PPIC PPIF PPM1H PPP1R12B PPP1R14D PPP1R16B PPP1R1C PPP1R21 PPP1R36 PPP1R3A PPP1R3C PPP1R3E PPP2CA PPP2R1B PPP2R5E PPP4R1 PPP6R3 PRC1 PRCP PRDM10 PRELID2 PREP PREPL PREX1 PRF1 PRG4 PRICKLE3 PRKAG2 PRKAR2A PRKCE PRKCH PRKD1 PRMT7 PROX1 PRP4K PRPS1L1 PRPSAP2 PRR15 PRR5 PRRG1 PRRT1B PRSS35 PRSS48 PRTG PRUNE2 PSAP PSD3 PSMG1 PSMG4 PSTPIP2 PTDSS1 PTDSS2 PTH1R PTK2 PTK2B PTN PTP4A2 PTPN13 PTPN21 PTPN3 PTPRG PTPRH PTPRM PTPRO PTPRR PTTG1IP PTTG2 PWWP3B PXDC1 PXDN PXDNL PXN PYDC2 PYGL PYY QPCT QSOX1 R3HDM2 RAB11FIP4 RAB12 RAB17 RAB2A RAB35 RAB3A RAB3IP RABGAP1L RABGGTB RACGAP1 RAD23B RAD54L RAF1 RAG1 RAG2 RAI14 RALBP1 RALGAPB RALGDS RALYL RAMP1 RAP1A RAP1GAP2 RAP2B RAPGEF2 RASAL2 RASEF RASGRP1 RASGRP3 RASL11B RASSF10 RASSF5 RBBP5 RBBP6 RBFOX2 RBM19 RBM20 RBM28 RBM39 RBM44 RBMS1 RBMS3 RBMXL2 RBP1 RCAN1 RCAN2 RCBTB1 RCSD1 RDH10 RDH12 RDX REC114 REEP5 REG1B REG4 RELL1 RELT RERE RESF1 RET RETREG1 REV1 RFESD RFPL4B RFX3 RGMA RGS3 RGS5 RHBDD1 RIMS3 RIN2 RIT2 RLIG1 RLIM RMDN1 RMDN2 RMI2 RMP64 RND3 RNF121 RNF125 RNF130 RNF144A RNF150 RNF19A RNF208 RNF217 RNF38 RNLS RNPEP RNPEPL1 ROBO1 ROBO2 ROR1 RPA3 RPE RPF2 RPGRIP1 RPL15 RPL21 RPL29 RPL37A RPLP2 RPP25 RPP30 RPRD1B RPS27 RPS29 RPS6KA2 RPS6KA3 RPS6KA5 RPS6KC1 RRAGD RRAS2 RREB1 RS1 RSBN1 RSPH3 RSPO4 RSU1 RTL8C RTN4 RUNX1 RUNX1T1 RXFP2 RYR2 RYR3 S100A2 S100A6 S100Z S1PR3 SACK1B SACK1F SACK1G SAMD4A SAMHD1 SASH1 SATB2 SAV1 SAXO1 SC5D SCAF11 SCAF8 SCAND1 SCAP SCARB1 SCD SCD5 SCG2 SCGB3A2 SCN10A SCN3B SCN7A SCN8A SCRN3 SCUBE3 SDCBP SDK1 SEC24D SEC63 SELENOP SEMA3C SEMA3D SEMA3G SEMA4B SEMA5B SEMA6D SENP8 SEPSECS SEPTIN10 SEPTIN2 SEPTIN4 SEPTIN9 SERGEF SERINC5 SERP2 SERPINB1 SERPINE1 SETBP1 SETX SFRP1 SFRP2 SFRP5 SFT2D3 SFXN5 SGCD SGK3 SGMS1 SGPP2 SH2B1 SH3BGRL SH3BP4 SH3BP5L SH3GL1 SH3GL2 SH3KBP1 SH3PXD2A SHB SHBG SHF SHH SHISA6 SHISAL1 SHTN1 SIAE SIAH3 SIGMAR1 SIPA1L1 SIPA1L2 SIPA1L3 SIRAL2 SIX2 SKAP1 SLC10A2 SLC13A1 SLC13A3 SLC14A1 SLC14A2 SLC15A3 SLC16A7 SLC17A3 SLC19A2 SLC1A2 SLC1A3 SLC1A4 SLC20A1 SLC22A15 SLC22A16 SLC22A8 SLC25A1 SLC25A12 SLC25A19 SLC25A30 SLC25A37 SLC25A38 SLC25A4 SLC25A45 SLC25A51 SLC26A5 SLC26A7 SLC28A3 SLC2A12 SLC2A2 SLC30A10 SLC30A3 SLC30A6 SLC31A1 SLC31A2 SLC32A1 SLC35D4 SLC35F4 SLC35F5 SLC35F6 SLC37A3 SLC38A11 SLC39A10 SLC39A14 SLC39A5 SLC39A8 SLC40A1 SLC41A2 SLC45A2 SLC45A4 SLC4A3 SLC4A4 SLC4A8 SLC5A1 SLC5A10 SLC6A1 SLC6A15 SLC7A1 SLC7A2 SLC8A1 SLC9C2 SLCO1A2 SLCO3A1 SLCO4C1 SLCO5A1 SLF2 SLIT1 SLIT2 SLIT3 SLITRK2 SLMAP SMAD2 SMAD3 SMAD6 SMARCA1 SMARCA2 SMARCA5 SMARCAD1 SMCO1 SMIM14 SMIM23 SMIM3 SMPX SMS SMYD1 SMYD3 SNCAIP SNRPN SNTA1 SNTG1 SNTN SNX16 SNX19 SNX22 SNX9 SOCS2 SORBS1 SORBS2 SORCS1 SORD SOWAHC SOX14 SOX6 SP3 SP5 SPAG17 SPATA12 SPATA9 SPC24 SPDEF SPEF2 SPHK1 SPHKAP SPIDR SPINT2 SPMIP2 SPOCK2 SPOCK3 SPON1 SPOP SPPL2A SPPL3 SPRED1 SPRING1 SPRY2 SPSB4 SPTB SPTBN1 SRL SRP14 SRPK2 SRRD SRSF8 SS18 SSBP3 SSH1 SSH2 SSPN SSR3 SST SSTR4 ST14 ST18 ST3GAL1 ST3GAL2 ST3GAL4 ST6GAL1 ST6GAL2 ST6GALNAC1 ST6GALNAC2 ST6GALNAC3 ST7 STAB2 STAC3 STAM2 STAR STARD13 STARD4 STAT1 STAT4 STAU2 STC1 STIM2 STK31 STK39 STK4 STN1 STOM STOX2 STPG2 STRA8 STRIT1 STRN STX12 STX3 STXBP6 SUDS3 SUGP1 SULF1 SULF2 SULT1B1 SUN1 SUN5 SUPT20HL1 SUPT20HL2 SUSD2 SVEP1 SVIL SVOP SVOPL SYBU SYCN SYN3 SYNDIG1 SYNE1 SYNGR2 SYNJ2 SYNPO2L SYTL3 SZRD1 TAB2 TAC1 TACC2 TAF5L TAF8 TANC1 TANK TAPT1 TARS1 TARS2 TAS2R16 TAX1BP1 TBC1D1 TBC1D22A TBC1D8 TBC1D9 TBL1XR1 TBX19 TBX3 TBX5 TCEA1 TCF21 TCF4 TCIM TDRD15 TEAD1 TEC TECRL TEF TENM4 TENT5A TES TESC TET1 TET3 TEX51 TFAM TFAP2D TFCP2L1 TFDP2 TGFBR1 TGIF2 TGM2 THBS1 THEM4 THOC1 THOC5 THOP1 THRB THSD1 THSD4 THSD7B TIAM2 TIGD1 TIMM10B TIMM50 TIMM8A TINAG TJP2 TLCD4 TLCD5 TLE3 TLNRD1 TLR3 TMC7 TMCC3 TMCO4 TMCO5A TMEM100 TMEM106C TMEM117 TMEM131 TMEM131L TMEM154 TMEM163 TMEM170A TMEM170B TMEM171 TMEM176B TMEM178A TMEM215 TMEM217 TMEM222 TMEM225B TMEM229A TMEM242 TMEM252 TMEM41A TMEM41B TMEM45A TMEM72 TMEM9 TMIGD1 TMPRSS13 TMPRSS7 TMTC1 TMTC2 TMTC3 TMTC4 TNFAIP8 TNFRSF19 TNFSF13B TNIK TNIP1 TNNC1 TNNI1 TNNI3 TNRC6B TNS1 TOB1 TOGARAM1 TOM1 TOM1L1 TOM1L2 TOMM40 TOMM70 TOP1 TOR3A TOX3 TP53BP1 TP53I11 TP53I3 TP53INP2 TP63 TPD52 TPGS1 TPGS2 TPH2 TPK1 TPM1 TPM4 TPRA1 TPRG1 TRABD2B TRAF1 TRAK1 TRAP1 TRAPPC13 TRDN TRIB1 TRIB2 TRIM2 TRIM71 TRIM8 TRIM9 TRIML1 TRIML2 TRIP12 TRMT11 TRMU TRNAU1AP TRPC3 TRPC4 TRPC5OS TRPC7 TRPM3 TRPS1 TRUB2 TSC22D3 TSEN15 TSEN2 TSN TSPAN11 TSPAN13 TSPAN18 TSPAN9 TSTD1 TSTD2 TTC28 TTC39B TTC39C TTLL11 TTLL5 TTN TUBA1C TUBG1 TUT7 TWF1 TXNRD3 TYR TYW1B TYW2 UACA UBB UBE2E1 UBE2NL UBE2QL1 UBE2V1 UBE3B UBOX5 UBP1 UBQLN4 UBR2 UBR3 UBTD2 UCK2 UFM1 UGT2A1 UGT2B10 UGT8 ULK1 ULK4 UNC13D UNC5B UNC5C UNC5D UQCC6 UROD USP2 USP25 USP31 USP46 USP54 USP9X UTP23 UTRN UXS1 VAPA VAPB VAT1L VCAN VCL VEGFA VEGFC VGLL2 VILL VIPR1 VLDLR VN1R5 VPS13D VPS35L VPS37A VPS37B VSTM2L VTI1A VTN VWA5A VWA5B1 WAC WASF1 WDFY2 WDPCP WDR1 WDR13 WDR20 WDR38 WDR45B WDR47 WDR70 WEE1 WFDC3 WIPI1 WNK1 WNT2B WNT5B WRNIP1 WT1 WWC1 WWOX WWP2 XCL1 XIRP2 XPO6 XPO7 XPR1 XRCC2 XRCC3 XRN2 XYLT2 YAP1 YPEL5 YWHAB YWHAQ ZAR1 ZBBX ZBED1 ZBED5 ZBTB10 ZBTB16 ZBTB20 ZBTB40 ZBTB43 ZC3H8 ZCCHC7 ZDHHC19 ZDHHC22 ZFAND5 ZFAT ZFHX3 ZFP64 ZFPM1 ZFYVE27 ZHX2 ZIC3 ZMAT3 ZMIZ1 ZMIZ2 ZNF141 ZNF148 ZNF195 ZNF219 ZNF226 ZNF236 ZNF253 ZNF254 ZNF302 ZNF32 ZNF331 ZNF366 ZNF385B ZNF385D ZNF396 ZNF414 ZNF431 ZNF493 ZNF516 ZNF527 ZNF536 ZNF552 ZNF555 ZNF557 ZNF579 ZNF596 ZNF608 ZNF609 ZNF610 ZNF629 ZNF648 ZNF652 ZNF696 ZNF700 ZNF704 ZNF713 ZNF764 ZNF814 ZNF91 ZNRF1 ZNRF2 ZPBP ZPLD1 ZZEF1 ZZZ3
Column: 41467_2022_29733_MOESM5_ESM.xlsx-ERRg_GATA4_peaks-Unnamed_14
Caption: classical ERR targets involved in metabolism and mitochondrial function (Fig. 5a and Supplementary Data **2**)  Supplementary Data 2

Genes (14): ACTG1 ANKRD1 BCL6 CSRP3 FABP3 GATA6 LMOD2 MYH7 MYL3 NPPA NPPB PLN SMYD1 TNNC1
Column: 41467_2022_29733_MOESM7_ESM.xlsx-Fig_3d-Unnamed_2

Genes (9): CPT1B ESRRG FABP3 GATA4 KCNQ1 MYBPC3 RYR2 TNNI3 TTN
Column: 41467_2022_29733_MOESM7_ESM.xlsx-Fig_5f-Unnamed_1

Genes (12): ACADM ATP5F1B COX6A2 CPT1B ESRRA ESRRG FABP3 GATA4 MYBPC3 PPARGC1B TNNC1 TNNI3
Column: 41467_2022_29733_MOESM7_ESM.xlsx-Fig_7b-Unnamed_1

Genes (7): ATP5F1B CPT1B FABP3 MYBPC3 POU5F1 TNNC1 TNNI3
Column: 41467_2022_29733_MOESM7_ESM.xlsx-Fig_7c-Unnamed_1

Genes (6): CPT1B FABP3 MYBPC3 POU5F1 TNNC1 TNNI3
Column: 41467_2022_29733_MOESM7_ESM.xlsx-Supplementary_Fig_6g-Unnamed_1

Paper: PMC9008061 (part 2 of 2)
